Paper: PMC11970993
Gene lists read by software from the paper's tables and supplementary files (Rummagene). Names were converted to human gene symbols, whatever the organism studied; row order is not kept.

Column: v1.xml-Table_2-Cytokine; v1.xml-Table_3-Unnamed_0; v1.xml-Table_4-Rhinologic_SNOT-22_Subdomain
Genes (10): IL6 CXCL8 VGF IL4 IL9 IL5 IL10 IL2 IL33 IL13
